Paper: PMC11417400
Gene lists read by software from the paper's tables and supplementary files (Rummagene). Names were converted to human gene symbols, whatever the organism studied; row order is not kept.

Column: gkae716.nxml-Table_2-Group
Genes (6): BAG6 C6orf47 CAT CLIC1 GPANK1 PRB3
